Source: Rummagene, which extracts columns of genes from supplementary tables. Genes are given as human symbols even where the study used another organism, and not in the table's order.

Genes (13): ACE ACVRL1 ADD1 AGT AGTR1 BMPR2 ENG GNB3 KCNK3 NOS3 NR3C2 PKD1 TBX4
Column: ao3c07655_si_001.pdf-0-Symbol

Genes (24): ATP13A3 CAV1 CELA2A COL4A5 CORIN CYP11B1 CYP11B2 CYP3A5 DARS2 ECE1 EDN1 EIF2AK4 F12 FLT1 HSD11B2 KLHL3 MEN1 PDE3A PKD2 PPARG PTGIS REN SARS2 SMAD9
Column: ao3c07655_si_001.pdf-1-HYT7

Genes (22): ALB ATP1B1 CRP CUL3 DGUOK DIPK1A FOXF1 GIMAP5 IL6 INS KCNJ5 KCNMB1 MTX2 NPPA NPPB PMS2 RPL5 SCNN1B SCNN1G SLC34A1 SOX17 WNK1
Column: ao3c07655_si_001.pdf-2-RGS5

Genes (22): ADIPOQ ADRB2 APOA1 APOB APOE CACNA1H CPS1 CYP17A1 ELN ENPP1 GNAS INSR JAK2 NR3C1 RET RETN SCNN1A SDHB SERPINE1 STOX1 TNF WNK4
Column: ao3c07655_si_001.pdf-3-MTHFR

Genes (24): ADM AGTR2 BMPR1A CACNA1D EDNRA F2 F5 FBN1 FN1 GDF2 HMOX1 IRS1 KNG1 LEP MMP2 PIEZO2 PLAT SELP SMAD4 TGFB1 THBD UMOD VHL VWF
Column: ao3c07655_si_001.pdf-4-VEGFA

Genes (19): ACE2 ACTA2 ADRB1 ADRB3 B2M C3 CCL2 CCN2 COMT IGF1 LPL MMP9 NOS2 NOTCH1 PKHD1 SLC12A3 SMAD3 TEK TP53
Column: ao3c07655_si_001.pdf-5-HLA-B

Genes (15): CCL2 CYP11B1 CYP11B2 CYP17A1 EDNRA HMOX1 INSR JAK2 MMP9 NOS2 NOS3 PDE3A SERPINE1 TEK VEGFA
Column: ao3c07655_si_001.pdf-10-Name; ao3c07655_si_001.pdf-13-Name

Genes (14): CCL2 CYP11B1 CYP11B2 EDNRA HMOX1 INSR JAK2 MMP9 NOS2 NOS3 PDE3A SERPINE1 TEK VEGFA
Column: ao3c07655_si_001.pdf-11-Name

Paper: PMC10809708
